Gene lists read by software from the paper's tables and supplementary files (Rummagene). Names were converted to human gene symbols, whatever the organism studied; row order is not kept.

Genes (9): GAPDH, COL2A1, MMP1, IL1B, PTGS2, MMP13, MMP9, MMP2, CHSY1
Column: MI2017-3619879.nxml--Target
Caption: [26]. The nucleic acid sequences of the primers used for PCR are listed in **Table 1**  Nucleic acid sequences of the primers used for PCRSemiquantitative real-time PCRMMP1ReverseMMP2MMP9MMP13GAPDHQuantitative real-time PCRIL-1βiNOSCOX-2COL2A1CHSY1

Paper: PMC5727801
